Gene lists read by software from the paper's tables and supplementary files (Rummagene). Names were converted to human gene symbols, whatever the organism studied; row order is not kept.

Genes (5): GATA3 THEMIS PCDH9 NBAS SCAPER
Column: v1.xml-Table_1-Genes_or_nearby_genes

Genes (10): KIF3A SLC25A46 PEX14 PCDH20 TSLP ZNF365 IL2 ADAD1 RAD50 PTGER4
Column: v1.xml-Table_3-Location

Paper: PMC4562879
